Source: Rummagene, which extracts columns of genes from supplementary tables. Genes are given as human symbols even where the study used another organism, and not in the table's order.

Genes (14): KRT1 KRT10 KRT14 KRT15 KRT16 KRT17 KRT18 KRT19 KRT20 KRT3 KRT4 KRT5 KRT7 KRT9
Column: main.nxml--Item
Caption: of BBI (such as knowledge of relaxed alertness, orchestrated immersion, and active processing). Accordingly, **Table 2**  Descriptive statistics of the responses of natural science and engineering instructors’ knowledge of BBI (N = 512)K1K2K3K4K5K6K7K8K15K16K17K18K19K20K21K9K10K11K12K13K14

Paper: PMC10689939
